Paper: PMC8857226
Gene lists read by software from the paper's tables and supplementary files (Rummagene). Names were converted to human gene symbols, whatever the organism studied; row order is not kept.

Column: 41467_2022_28599_MOESM7_ESM.xlsx-3-Ortholist_mATF4_targets-Ensembl_ID
Caption: a Transgenic animals (wbmEx26 [Patf-**4**)  Supplementary Data 4
Genes (283): AARS1 ABCC4 ACACA ACAD8 ACOT2 ACOX2 AGAP1 ALDH18A1 ALDH1L2 AMACR ANAPC1 ANGPTL4 ANK2 ANP32B APBB2 ARHGEF2 ARID5B ARPC5L ASNS ATF3 ATF5 ATF6 ATL2 ATP6V1G1 ATXN2L B9D2 BCAT1 BCAT2 BHLHE22 BLTP3A BNIP1 BOLA1 BTF3L4 CABP1 CALCRL CALHM6 CAMSAP1 CARS1 CASP4 CDSN CEBPG CHAC1 CILK1 CLCN3 CLIC4 CNOT1 CNPY2 COASY COL18A1 CR1L CRISPLD2 CRLS1 CTH CUL2 CYB5R1 DAAM1 DDC DDR2 DEGS2 DHX57 DNAJA3 DNAJB12 DPF2 DPYSL2 DUSP6 DUT DYSF ECHS1 EDEM3 EIF1 EIF2S2 EIF3C EIF4G2 EIF5 EPRS1 ERLIN1 ETF1 ETS1 FADS3 FBXL2 FBXO11 FLAD1 FLNC GARS1 GHITM GNG5 GNPNAT1 GOLIM4 GOT1 GPAM GPATCH3 GPR85 GPT2 GPX4 GRB10 GSK3A GSTO1 GTPBP2 GTPBP4 H2AZ1 HDAC8 HERPUD1 HSPA5 HTATIP2 IARS1 IFT172 INCENP INPP4B INPP5B IP6K2 IPMK ITGB5 ITGB7 JAGN1 JDP2 KCNT2 KDM5A KDM6B KHNYN KIF13B KIFC1 KLF4 KLHDC10 LARS1 LEPROTL1 LGALS3 LGALS8 LMO4 LONP1 LRRK1 LSG1 LSM14A LTBP3 MACROD1 MARS1 MAZ METTL9 MMP19 MRAS MRPL13 MRPL24 MRPL54 MTHFD1L MTHFD2 MTHFR MTM1 MYCBP2 NAAA NARS1 NDRG1 NFE2L1 NFKB1 NFU1 NIPBL NME2 NOSIP NUCLEOLIN OTUB2 PACSIN2 PAQR3 PAX8 PCK2 PDE1A PEDS1 PER2 PER3 PFDN1 PGPEP1L PHF10 PHGDH PHYHD1 PIK3C2G PKMYT1 PLD1 PLEKHH3 POP5 PPP2R5A PRKG2 PRSS36 PSAT1 PTBP1 PTPN12 PTPN21 PTPRS PYCR1 RAB39B RAD21 RAN RBM39 RBM4 RCC2 RPL13A RPL7 RPRD2 RPS6KA2 RSBN1 RUNX3 RUVBL2 SAMD8 SARS1 SCPEP1 SEMA6D SERPINB9 SESN2 SH3BP5L SHMT2 SLC16A14 SLC19A2 SLC1A4 SLC1A5 SLC1A7 SLC20A1 SLC25A28 SLC25A33 SLC25A39 SLC35B4 SLC38A2 SLC3A2 SLC41A3 SLC6A9 SLC7A1 SLC7A5 SLC9A9 SLIT1 SLTM SNAI2 SNRNP35 SNX12 SNX33 SOAT2 SPATS2 SPEN SRPK1 SRSF1 STARD5 STK40 SURF6 SYNJ2 TAF15 TAF5 TAGLN2 TARS1 TBC1D9B TBPL1 TLCD2 TMTC2 TNFAIP2 TNKS TNPO1 TOR3A TRIB3 TRIM35 TRIM66 TSC22D3 TSPAN5 TSPYL4 UBA3 UBE2G2 UBE2L3 UBE2W UBR2 UBR4 UQCRC2 UQCRQ USP11 USP2 USP36 USP6NL VAC14 VARS1 VLDLR VPS54 WARS1 WBP4 WWP2 WWTR1 XPOT YARS1 YPEL5 YWHAG ZBTB7B ZBTB7C ZYG11B

Column: 41467_2022_28599_MOESM7_ESM.xlsx-3-Ortholist_mATF4_targets-HGNC_Symbol
Caption: a Transgenic animals (wbmEx26 [Patf-**4**)  Supplementary Data 4
Genes (281): AARS1 ABCC4 ACACA ACAD8 ACOT2 ACOX2 AGAP1 ALDH18A1 ALDH1L2 AMACR ANAPC1 ANGPTL4 ANK2 ANP32B APBB2 ARHGEF2 ARID5B ARPC5L ASNS ATF3 ATF5 ATF6 ATL2 ATP6V1G1 ATXN2L B9D2 BCAT1 BCAT2 BHLHE22 BLTP3A BNIP1 BOLA1 BTF3L4 CABP1 CALCRL CALHM6 CAMSAP1 CARS1 CASP4 CDSN CEBPG CHAC1 CILK1 CLCN3 CLIC4 CNOT1 CNPY2 COASY COL18A1 CR1L CRISPLD2 CRLS1 CTH CUL2 CYB5R1 DAAM1 DDC DDR2 DEGS2 DHX57 DNAJA3 DNAJB12 DPF2 DPYSL2 DUSP6 DUT DYSF ECHS1 EDEM3 EIF1 EIF2S2 EIF3C EIF4G2 EIF5 EPRS1 ERLIN1 ETF1 ETS1 FADS3 FBXL2 FBXO11 FLAD1 FLNC GHITM GNG5 GNPNAT1 GOLIM4 GOT1 GPAM GPATCH3 GPR85 GPT2 GPX4 GRB10 GSK3A GSTO1 GTPBP2 GTPBP4 H2AZ1 HDAC8 HERPUD1 HSPA5 HTATIP2 IARS1 IFT172 INCENP INPP4B INPP5B IP6K2 IPMK ITGB5 ITGB7 JAGN1 JDP2 KCNT2 KDM5A KDM6B KHNYN KIF13B KIFC1 KLF4 KLHDC10 LARS1 LEPROTL1 LGALS3 LGALS8 LMO4 LONP1 LRRK1 LSG1 LSM14A LTBP3 MACROD1 MAZ METTL9 MMP19 MRAS MRPL13 MRPL24 MRPL54 MTHFD1L MTHFD2 MTHFR MTM1 MYCBP2 NAAA NARS1 NDRG1 NFE2L1 NFKB1 NFU1 NIPBL NME2 NOSIP NUCLEOLIN OTUB2 PACSIN2 PAQR3 PAX8 PCK2 PDE1A PEDS1 PER2 PER3 PFDN1 PGPEP1L PHF10 PHGDH PHYHD1 PIK3C2G PKMYT1 PLD1 PLEKHH3 POP5 PPP2R5A PRKG2 PRSS36 PSAT1 PTBP1 PTPN12 PTPN21 PTPRS PYCR1 RAB39B RAD21 RAN RBM39 RBM4 RCC2 RPL13A RPL7 RPRD2 RPS6KA2 RSBN1 RUNX3 RUVBL2 SAMD8 SCPEP1 SEMA6D SERPINB9 SESN2 SH3BP5L SHMT2 SLC16A14 SLC19A2 SLC1A4 SLC1A5 SLC1A7 SLC20A1 SLC25A28 SLC25A33 SLC25A39 SLC35B4 SLC38A2 SLC3A2 SLC41A3 SLC6A9 SLC7A1 SLC7A5 SLC9A9 SLIT1 SLTM SNAI2 SNRNP35 SNX12 SNX33 SOAT2 SPATS2 SPEN SRPK1 SRSF1 STARD5 STK40 SURF6 SYNJ2 TAF15 TAF5 TAGLN2 TARS1 TBC1D9B TBCE TBPL1 TLCD2 TMTC2 TNFAIP2 TNKS TNPO1 TOR3A TRIB3 TRIM35 TRIM66 TSC22D3 TSPAN5 TSPYL4 UBA3 UBE2G2 UBE2L3 UBE2W UBR2 UBR4 UQCRC2 UQCRQ USP11 USP2 USP36 USP6NL VAC14 VARS1 VLDLR VPS54 WARS1 WBP4 WWP2 WWTR1 XPOT YARS1 YPEL5 YWHAG ZBTB7B ZBTB7C ZYG11B

Column: 41467_2022_28599_MOESM7_ESM.xlsx-4-SharedATF4targets-Ensembl_ID; 41467_2022_28599_MOESM7_ESM.xlsx-4-SharedATF4targets-HGNC_Symbol
Caption: a Transgenic animals (wbmEx26 [Patf-**4**)  Supplementary Data 4
Genes (7): CHAC1 CTH GSTO1 LGALS3 LGALS8 SLC1A2 YWHAG
